Paper: PMC11206235
Source: Rummagene, which extracts columns of genes from supplementary tables. Genes are given as human symbols even where the study used another organism, and not in the table's order.

Column: SC-015-D4SC00643G-s001.pdf-3-EARP
Genes (6): APOL2, DHRSX, FAM219A, PAM, PTPN23, ZNF329
